Paper: PMC6624472
Source: Rummagene, which extracts columns of genes from supplementary tables. Genes are given as human symbols even where the study used another organism, and not in the table's order.

Column: Table_11.xlsx-Sheet1-Target_official_symbol
Caption: (Table S10, Figure 7 ), as well as 413 DE lncRNAs and 138 trans-targets (**Table S11**)  Click here for additional data file
Genes (121): TXNDC8, MORC1, TCF21, RSPH1, TSSK2, STRA6, PCSK4, ACR, INSL6, DDX25, TEKT1, CREM, AK8, TRIM36, SUN5, ADAM2, SPATA16, TSSK1B, TBC1D21, SPATA25, TERB1, PRSS37, DNAJB13, TSKS, SPMIP6, AKAP3, PIWIL1, FSCN3, LYZL6, LYZL4, TERB2, PFN4, MEIG1, SPIRE2, SPATA9, CCDC182, ACE, LPL, ACSBG2, ICA1L, SPEM1, GALNTL5, CYLC1, SLC26A8, MROH2B, SPESP1, CABYR, CNTD1, ACACB, IL12A, ID3, COL4A6, THBS1, SPACA1, NME8, ATP1A4, SPDYA, IQCF1, CCNB2, TEKT5, ACRV1, ADIG, DPY19L2, OSBP2, DRC9, CCDC63, SPATA6, CNBD2, DNAH8, CAPZA3, CCDC42, FBXO43, ZMYND15, HOXD9, KLHL10, CCNA1, TSGA10, CCIN, SYCE3, ATP6V1E2, CABS1, ENKUR, ATP8B3, SYCE1, SPMAP2, COMP, SPA17, PLCZ1, FBP1, SYCE2, TSPAN8, GK2, ID2, PRM1, FAM170B, SPATA46, RPL10L, IRS4, IZUMO1, EQTN, RELN, SPACA4, SHCBP1L, YBX3, ZPBP, MEIOC, TEKT2, PDILT, SPATA19, ACRBP, TEKT4, TTLL5, PRM3, PROK2, TSSK6, IQUB, PACRG, ERBB2, OAZ3, SPP1, CAPN11

Column: Table_8.xlsx-Sheet1-gene_name
Caption: up-regulated and 178 down-regulated were enriched in 17 KEGG pathways related to male reproduction (**Table S8**)  Click here for additional data file
Genes (209): PLCE1, SMC1A, PPP2R1B, MAP4K4, PTPN7, STAT5B, LAMA4, IL1R1, LAMB1, CSF2RA, ACVR1, TBL1XR1, PARD6G, DVL1, IL12A, THRA, RPS6KA1, VAV1, FZD1, PORCN, FLT4, PFKL, KCNJ3, CSNK1D, TYK2, ITGA7, PLCD4, PPM1B, ZFYVE9, PRICKLE2, CCNA1, DVL2, IL6, LPL, MED27, PGF, PPP2R5A, PPP2R5D, CTNNB1, KITLG, AURKA, FGF13, ERBB2, MAP3K20, ITGA3, ATP1B3, COL5A2, SFRP1, DCN, ACTN1, LAMB2, ESR1, STAT6, RRAS, ID3, PDGFA, FN1, COL5A1, SOCS2, RPS6KA6, ITGB7, EIF4B, CSF3, SHC1, PRKAG1, MED12, MKNK2, RHOA, RASA1, NKD1, HSD17B7, COMP, FGF11, PLA2G4A, GPC1, ITGA9, SPRED1, JAG1, PPP2R3C, FGF12, ATP1A4, PIK3CB, AKT2, CREB1, CUL1, IKBKG, LPAR4, LLGL1, NFATC4, PRKAB1, MAPK13, RELN, CACNA1G, RAPGEF4, AR, IL15, TNXB, NUMB, MAP2K1, PKN3, SPDYA, PPP2R5B, CACNB3, WNT5A, FBP1, NGF, BIRC3, VEGFD, TSC2, PRKD3, RALA, CCNB2, AKT1, COL1A1, TLN2, RPS6KB2, PDGFB, FABP7, CACNB2, ARAP3, PLD2, ITGA2, DUSP6, TAOK2, EPHA2, PDGFRB, AMHR2, GNB5, FZD2, PTK2, PRKCA, BCL2L11, KDR, SMC3, ARRB1, HMGCR, FBXO43, GNAI2, GHR, ANGPT4, MAP4K2, CREB3L2, AXIN2, EIF4E, DTX4, IRS1, EFNA5, ID2, DOCK1, IRS4, SPRY2, ITGB1, PTPN6, WNT6, PAK1, COL4A6, FDFT1, SLC16A10, MFNG, CACYBP, CTNNA1, COL11A1, NOTCH1, PFN4, SPP1, ITGA6, SQLE, RASGRP3, PLCB1, IL11RA, TBC1D4, ADIPOR1, ACSBG2, PLCZ1, LFNG, GYS2, SPRED2, CAMK2G, HES1, COL27A1, BUB1, TEK, BIRC5, PARVA, KAT2B, DLL1, ROCK2, NOTCH3, MED24, INHBA, PDGFC, WNT5B, NGFR, EEF2K, NKD2, THBS1, MAPK14, ACACB, LRP6, ADCY6, TGFB3, ADCY5, NLK, TSC1, SAV1, BAMBI, PDGFD, ITGA8, GK2

Column: Table_10.xlsx-Sheet1-mRNA_Gene_Symbol
Caption: male reproduction to construct lncRNA–gene interaction network involving 15 DE lncRNAs and 12 cis-targets (**Table S10**)  Click here for additional data file
Genes (11): ACE, SPATA16, OSBP2, COMP, ROPN1, PROK2, TCF21, EPPIN, PACRG, ZPBP, ATP8B3

Column: Table_14.docx-0-LncRNA_ID
Caption: 2017. The cells were harvested for RT-qPCR, and the primer details were shown in **Table S14**  Click here for additional data file
Genes (7): KITLG, DAZL, GFRA1, POU5F1, ZBTB16, GDNF, STAR

Column: Table_9.xlsx-Sheet1-gene_name
Caption: (FPKM values > 10 and |fold change| > 4) were chosen for further analysis (**Table S9**)  Click here for additional data file
Genes (127): FSCN3, COL4A6, COMP, TSGA10, LYZL4, CABYR, AK8, TSSK6, MORC1, ACRV1, ROPN1, TSPAN8, TSSK2, SYCE2, TEKT2, TTLL5, TEKT5, PFN4, ACE, SPMAP2, PCSK4, SPATA16, RSPH1, PROK2, TSSK1B, SPMIP6, HOXD9, SPATA9, NME8, CABS1, CCDC63, ZPBP2, MROH2B, ACR, TEKT4, CCDC182, SPATA6, SPP1, TERB2, SPIRE2, FAM170B, CREM, CCIN, PRSS37, AKAP3, ATP6V1E2, KLHL10, ZPBP, GK2, FBP1, PIWIL1, STRA6, IL12A, TCF21, TSKS, SPESP1, ACACB, STAT4, ATP1A4, ID2, SPEM1, TBC1D21, INSL6, DRC9, SPA17, IQCF1, PRM3, ZMYND15, SPATA46, CNTD1, IRS4, SPACA3, TXNDC8, MEIG1, CAPZA3, ENKUR, RPL10L, CCDC42, DNAJB13, SLC26A8, ICA1L, YBX3, SPACA4, PDILT, SHCBP1L, SPATA25, ATP8B3, SYCE1, TEKT1, DPY19L2, SPACA1, ACRBP, IQUB, THBS1, OAZ3, CCNA1, IZUMO1, DDX25, RELN, EPPIN, OSBP2, LPL, ID3, SPATA19, TRIM36, PRM2, PRM1, CNBD2, FBXO43, CCNB2, MEIOC, CYLC1, TERB1, PLCZ1, ERBB2, SPDYA, PACRG, LYZL6, SUN5, ADAM2, CAPN11, SYCE3, GALNTL5, ADIG, EQTN, ACSBG2, DNAH8

Column: Table_7.xlsx-Sheet1-gene_name
Caption: were enriched in GO terms related to male reproduction concerning spermatogenesis and sperm part (**Table S7**)  Click here for additional data file
Genes (230): LYZL4, PROK2, SGPL1, ACRBP, EIF2S2, MSH2, PDE3A, PKD1, DHH, LRRC52, SYCE1, ADA, BUB1, SPATA6, SPEM1, NOTCH1, CDK5, MEIOC, AK8, NR2F2, AGFG1, RPL10L, ADAMTS2, GALNTL5, SYCE2, ICA1L, INSL6, BCL2L11, SPACA4, FANCG, NR0B1, STAT5B, SPMAP2, MEIG1, AR, NSUN2, TXNDC8, FANCF, DRC9, TOP2B, TEX15, SH3PXD2B, LRP6, PLCB1, KLHL10, H2BC1, RIC8A, CABS1, INHBA, TDRP, PCSK4, TTK, MYCBPAP, IQUB, TEKT1, SOHLH1, SHB, CCDC182, CAPZA3, SYCE3, CCT2, IZUMO1, SPDYA, ROPN1, LHX9, GAS6, TBC1D21, ACE, DDX20, NUP210L, HYAL2, PRM2, EPPIN, SNU13, SPATA25, DAZAP1, SPATA9, RSPH1, HMGCR, TEKT4, PIWIL1, GABARAP, OSBP2, SPATA46, SPATA16, KITLG, SPACA1, IQCF1, RARA, AURKA, RBBP8, DPCD, PDILT, OAZ3, SPESP1, LYZL6, SULF1, KPNA6, KDM3A, AKT1, FBXO43, MMP23B, TERB2, ACR, MERTK, MYH9, SFRP1, STRA6, FANCC, GLRB, SPAM1, TSSK2, DPY19L2, CAPN11, TERB1, CELF6, CTNS, WNT5A, XRCC2, ACVR1, ESR1, TEKT5, MORC1, ZMYND15, DNAJB13, NDC1, EQTN, SPIRE2, TMEM119, PRM3, CD9, DNMT3A, SPACA3, CDK16, LFNG, SPIN4, ZPBP, SHCBP1L, ITGB1, MKKS, SPMIP6, SEMA3A, CCDC63, SLC26A8, PRM1, AXL, PAFAH1B3, HOOK1, FSCN3, YBX3, SPATA19, SPA17, SOCS2, PLCD4, SMC1A, CYLC1, SYDE1, NR5A1, AMHR2, KIF2A, TDRD9, CNBD2, GGT1, MROH2B, ENKUR, B4GALT2, AKAP3, TSKS, SAXO1, DDHD2, CTNNB1, PACRG, SUN5, CCDC42, ATP1A4, SPIN2A, ACRV1, TRIM36, CLGN, ZFPM2, SLIT2, MUS81, TSPAN8, BSG, CNTD1, PSME4, TEKT2, INPP5B, AK2, CRTAP, ANTXR2, DDO, TTLL5, ADIG, PRMT7, THBD, SIX5, FNDC3A, THRA, PTGIS, TSSK1B, TSSK6, PPP1R1B, DDX25, KLHDC3, ZPBP2, MAGED2, SMC3, CCT3, RCBTB2, HOXD9, FAM170B, CREM, TCF21, ADAM2, DNAJA1, ATP8B3, ATP6V1E2, CCT4, CREB1, CATSPER1, CABYR, DND1, DNAH8, GOLGA3, TSGA10, PLCZ1, CCIN, PRSS37, NME8

Column: Table_12.docx-0-Gene_name
Caption: RNA-seq results, we randomly selected differentially expressed 10 mRNAs and 13 lncRNAs using RT-qPCR (**Table S12**)  Click here for additional data file
Genes (10): SPACA1, KLHL10, PIWIL1, DRC9, ACRV1, IQCF1, RSPH1, TTLL5, FSCN3, PDILT
